Paper: PMC11935574
Source: Rummagene, which extracts columns of genes from supplementary tables. Genes are given as human symbols even where the study used another organism, and not in the table's order.

Column: JAH3-13-e034690-s001.docx-0-Primer_name
Genes (36): ACTA2 AKAP9 ANK2 CACNA1C CALM1 CALM2 CAV3 GAPDH GATA4 GJA5 KCNE1 KCNE2 KCNH2 KCNJ2 KCNJ5 KCNQ1 MEF2C MYH6 MYH7 MYL2 MYL7 NANOG NKX2-5 NPPA NPPB PLXNA2 RYR2 SCN4B SCN5A SNTA1 SOX2 TBX18 TBX5 TNNI1 TNNI3 TNNT2
